Gene lists read by software from the paper's tables and supplementary files (Rummagene). Names were converted to human gene symbols, whatever the organism studied; row order is not kept.

Genes (7): AKT1 CREB1 GAPDH MAPK1 NFE2L1 PTEN SIRT1
Column: ijms-18-01877.nxml--Gene_Name
Caption: as housekeeping gene for mRNA. The primer sequences were showed in Table 1 and **Table 2**  Primers sequences used in TaqMan® Gene Expression Assays18SATP5JATP5ONDUFA1NDUFB1TLR2TLR4TNFIL-1βSOD1SOD2GSTO1FOXO1KEAP1

Genes (12): ATP5PF ATP5PO FOXO1 GSTO1 KEAP1 NDUFA1 NDUFB1 SOD1 SOD2 TLR2 TLR4 TNF
Column: ijms-18-01877.nxml--Assay_Name

Paper: PMC5618526
